Paper: PMC7893105
Gene lists read by software from the paper's tables and supplementary files (Rummagene). Names were converted to human gene symbols, whatever the organism studied; row order is not kept.

Column: fphys-12-633301.nxml--Gene; Table_1.XLSX-Sheet1-Unnamed_4
Caption: they were classified into the five sub-families, including BIRC1, BIRC4, BIRC5, BIRC6 and BIRC7 (**Table 1**)  Copy numbers of IAP sub-families among selected vertebrate and mollusk genomesBIRC1BIRC2BIRC3BIRC4BIRC5BIRC6BIRC7BIRC8Total
Genes (7): BIRC5, NAIP, XIAP, BIRC6, BIRC3, BIRC2, BIRC7

Column: Table_2.XLSX-Sheet1-Gene_Name
Caption: Pfam domain (PF00653) (Finn et al., 2016) was summarized for P. yessoensis IAPs in **Supplementary Table 2**  Summarized information of IAP genes identified in P. yessoensis genome  Click here for additional data file
Genes (5): BIRC7, XIAP, BIRC6, BIRC5, NAIP
